Paper: PMC4310228
Gene lists read by software from the paper's tables and supplementary files (Rummagene). Names were converted to human gene symbols, whatever the organism studied; row order is not kept.

Column: CMMM2015-586928.nxml--Feature_set
Caption: are shown in Figure 3. Area under curve for various classifiers is shown in **Table 8**  Area under curve for various classifiersC1C2C3C4C5C6C7
Genes (5): F2 F5 F3 F7 ATP5PF

Column: CMMM2015-586928.nxml--Classifiers; CMMM2015-586928.nxml--Classifier
Caption: are shown in Figure 3. Area under curve for various classifiers is shown in **Table 8**  Area under curve for various classifiersC1C2C3C4C5C6C7
Genes (6): C7 C4A C3 C6 C5 C2
